Paper: PMC9627134
Source: Rummagene, which extracts columns of genes from supplementary tables. Genes are given as human symbols even where the study used another organism, and not in the table's order.

Column: can-21-3819_table_s3_suppst3.xlsx-Sheet1-Supplemental_Table_S3_Regulatory_genomic_tiles_identified_in_our_study
Caption: Click here for additional data file
Genes (2050): MPV17L2, ATP6V0C, IFIT1, ALG5, MRPL12, PSMC4, E2F2, SOX11, CTHRC1, CXCL10, IL4I1, LLGL2, FXYD3, SRSF2, LPAR2, IGFBP2, IFITM2, RTKN, PXDN, HNRNPAB, ST6GALNAC1, LAPTM4B, TM9SF4, RNF212, TM7SF2, SSNA1, IGFBP7, UCKL1, DRC10, DHRS1, MRPL20, FASTKD1, RNPS1, GIGYF1, H3-3B, SDHAF3, VPS72, PYGO2, LEFTY1, TCOF1, HSD3B7, SCAMP3, DNAJB13, MTCH2, METTL26, MUS81, FAU, SDCCAG8, DDX47, ARHGDIA, RO60, DPEP3, TNFRSF1A, SOX12, RNF7, CD74, PLEC, CHMP4C, NECTIN4, RAD51AP1, SH3GLB2, CYP51A1, RAB1B, KLF10, DUS1L, EIF4G1, CEP170B, FASTKD5, HGD, POLD2, CEBPB, MORN5, ADCY7, FCGR3A, MGMT, CCT2, CLTB, SSU72, UQCC4, HDIP1, NASP, YWHAZ, SAE1, ADCY3, MMP15, CFAP126, EVA1B, MAP1S, TIMM8B, NIT2, COMMD3, DBI, TBCB, ST6GALNAC4, TRPS1, TPPP, RAB3IP, DHX37, UPK3B, AJUBA, AKT1, BCAT1, ANKRD33B, PODXL2, LFNG, VSTM2L, MZT2B, ARMC6, GUSB, RNF213, WASF2, PACS2, ZNF541, RGS2, UBE2F, TTC7B, RPUSD1, RBCK1, TMPRSS3, ISOC2, TPD52L2, AQP5, CLCF1, LTAP1, DDX21, PCNX3, SDAD1, MRM3, KIF18B, PARP10, FNDC10, B2M, ILF2, FBL, TFPT, GFUS, ELOA, HOXB4, UBXN2A, THEM6, DGKQ, CCNL2, MUC4, OAS1, NARF, APOBEC3G, C7, NUPR2, LAMTOR2, AKR1C3, JUNB, UBE2O, MEAF6, TBL2, CST3, PFDN2, KCTD5, SPHK2, TMEM106C, IDH1, TMEM120A, PSMG3, TRAPPC5, GGTA1, OAS3, GALE, DBNL, KDELR1, IFITM3, ARL8A, HAUS4, RPP14, SLC39A4, TEAD4, PKN1, NUP35, RAB3D, ATP5MF, GORAB, MAF1, RRAS2, DGAT1, CHCHD1, SNTB1, GOLPH3L, ASCC1, MCM5, MED10, LUC7L, NSD3, RPS3, PCYT2, ID3, UBC, FDX2, RPS29, VDAC2, PIK3IP1, CCNYL1, POTEF, NUDT1, ERP27, KANK4, KPNA4, DMKN, PPP2CA, SNRPA, TMOD1, SIVA1, PAK2, NSUN5, PIP4K2A, CDCA8, ACKR2, C1R, FBXL6, RHOD, PLOD1, GADD45B, PLXNA1, HES1, UQCR11, NELFA, EFHD1, DDIT3, CNDP2, SMTN, SDC4, DUSP12, SGO2, SACK1A, HOXD1, RPLP2, SLC16A3, NOP56, TCF7L1, C1orf122, CHMP1B, MYC, UBA52, NUDT2, PSCA, MYCN, TMEM132C, LCN2, BCL3, POLR2D, TRIP6, ZFP62, BMF, PRC1, MED6, RNF44, GSTT1, RPL36, HOXD9, MCAM, PTGDS, WDR5, CRACR2B, APOLD1, PPP2R3A, STARD3NL, EPHA2, FARSA, ZDHHC5, PDIA6, NPPB, ATP5MJ, PDLIM2, LIN37, PPIA, SLC12A9, AOC1, NRARP, MTHFD2L, EXOSC3, WRAP73, UBL5, NAPRT, LY6E, HES2, PDCD6, SLC39A13, SLC25A44, HOXB9, NAB1, RAB10, SLC3A2, PTRH1, TKT, PDCD5, CHTOP, MVP, RHNO1, RALGDS, RPL18, RPL35A, HOXD8, ZNF394, A4GALT, DYNC2I2, DRG1, KCMF1, SNRNP25, BHLHE41, DEDD2, MYL11, PRPF3, FOXJ1, PGAP6, MTX1, CHPF2, BRK1, DDX39A, MCM4, TOMM34, ENSA, PIK3R3, HOOK3, MRPL34, CYB561D2, SYNGR1, CLDN3, IL32, TRIR, CBS, DLGAP4, TMEM101, NAGPA, NOLC1, ARF5, MS4A8, ARID3A, TPM3, SAP30BP, MRPL4, OXTR, GAA, CORO1B, RACGAP1, MYL9, ASF1B, MRPL41, RPS7, CDHR4, KLK5, ZMIZ2, PRKD2, UCP2, MEPCE, EFNA1, FKBP4, RTP4, PMF1, CRABP2, HSPA14, MRPS12, ALDH1A2, FASN, ROMO1, ANPEP, SS18L1, PGAM5, RGS19, SNAI1, SCNN1A, IMP4, GOLGA2, CCT3, ARFGAP1, ABCF3, MRPL1, CDKN2B, MACROH2A1, KRT18, CLXN, IFI27, TRIM28, NNMT, PLAU, RASIP1, GOLGA3, ACAD9, CRTC1, RHPN1, DDX49, CHLSN, BUD31, PTTG1IP, SCRN1, ANKZF1, DYRK4, KCNMA1, SYNGR2, ATP5F1B, SUMO1, GEMIN7, TMC8, RPS27, CDC42BPB, PSENEN, FOSB, MUC20, CCT5, UBIAD1, LYPD6B, RALY, GNL2, SORL1, SRD5A1, SERINC2, C8orf33, NHP2, PTGES2, NSD1, SENP2, BTNL9, KLHDC2, NEDD8, RPL22, LTO1, MSLN, TPM2, UBA2, RHEX, ABHD11, NICOL1, GGCT, MC1R, FBLN1, ATAD3A, BIK, FGD4, PPIG, RCE1, CD55, DNAJB1, MRPS26, DBP, MOV10, ITGB2, KIF2C, MT1H, BABAM1, PRELID3B, HOXB6, NOM1, SMC1B, SDHA, NCALD, ADIRF, AVPI1, SRP14, C8orf82, PDRG1, CDC37, S100A6, PEPD, NAT9, TPPP3, TSPAN9, MX1, CLIC3, GRAMD1A, PPP1R15B, ERP44, RELA, LAMB1, ANTKMT, RPS20, TIMM17A, MAPK3, DRAP1, PSMB5, SPAG6, BAG5, NPAS2, KIF5C, DNAI2, ITFG2, ATP5ME, ATAD3B, TMEM141, OXA1L, SS18L2, SDHD, DAD1, GATA3, FEN1, ABCG1, CDC73, MRPS5, NPW, SERPINH1, TMBIM1, HOXB3, KLK6, CKS1B, AURKB, SMURF1, CYP2F1, DNAJC3, TUBB3, PFN2, GAPDH, YKT6, LRRC4, SHKBP1, SFSWAP, RAB40B, SMIM5, RPL30, IGF2, CAMK2N1, TRAPPC3, PLAT, CD163L1, RGL3, IP6K2, IFITM10, ATP6V0B, FOXM1, MYL6, RAD23A, JPT1, SURF2, GAMT, TRMT1, NAV1, IRX5, RNF126, B3GNT3, HYDIN, RELB, LYPD3, TUBA1A, FERRY3, STAMBP, UTP23, PIH1D1, ATP13A3, GLMP, NOL4L, YBX3, PDGFRB, CTPS1, COMMD7, MT1X, SACK1H, IMPA1, PRSS21, NECAB3, CHI3L1, RPS19, TNIP2, CYP1B1, FZD8, LGALS1, CLDN5, UBE2S, PHF5A, WNK1, TMEM45A, DPM1, ACTN4, ARMC10, EIF3B, IRX3, CDCA3, RERE, CLSTN3, BCL7B, PLEKHO1, PLEKHG4, MSMO1, INAFM1, EPHB3, RPS19BP1, NUDT14, CD47, LARGE2, SLC40A1, ACOT2, MLPH, SQSTM1, ZNF212, BOP1, SCGB1A1, SLC35C1, CALU, MRPL9, PDGFA, ASL, KCNK15, KRI1, ZFYVE21, NLRP2, COL1A1, PI3, FADS1, PARK7, STC2, CUX1, PGLS, CBLC, DNASE2, CD9, NIBAN2, SLC4A11, GNB1, H1-10, NR2F6, ZNHIT1, SYT11, NMU, RPL18A, EXOSC4, IMPDH1, ALPG, TIGD5, ADGRL1, SSRP1, MAFF, COMT, LIMS2, PSME2, NDUFS5, FAM107A, C22orf15, RNF40, ADAM17, THBD, ITM2C, FGFRL1, AHCY, CPNE1, RFC2, TBL3, SSPN, TCIRG1, SMUG1, RACK1, UBE2B, DDA1, OSBPL2, TPI1, IGFLR1, OAS2, SFN, FLYWCH2, TP53I3, TRIP10, RBM6, ZMYND19, PSMD13, COPA, FBXO32, TRIM55, PIGX, PPP1R14B, FAM177A1, RAB11FIP1, TPCN1, PPP1R2, DAP, ZNF581, CYBA, KRTCAP2, FCHO1, ASNS, RLF, ERBB3, COL5A1, ATAD2, RAMP1, MAFB, SLC7A2, S100A16, POFUT1, PLIN3, PARP9, TPX2, COPE, TMED9, TOR2A, ING4, MRPS21, POTEE, POLR2F, DLX5, GRB2, CMBL, POLR2L, TYROBP, KRTCAP3, S100A13, MISP, MAN2B1, MTAP, KLC1, PUF60, REN, PTMS, HES6, PSMC3, NSUN4, GNAS, MRPL28, EXOSC5, SERF2, DNAJC30, TOB1, MRPL55, RCOR1, GSDMD, UBXN1, DERL1, CLDN4, IPO9, VPS13B, FZD7, DUSP3, ADRA2C, SNCG, LATS2, TOMM40, CBX4, TSPO, ZNF14, ATP5MG, ACOX2, EXOSC10, INF2, DOK7, COPB2, EPPK1, EPHB4, MXRA8, CPSF3, ERC1, PXK, RRP7A, MDH2, C14orf119, S100A4, YWHAE, NUCLEOLIN, SVIL, KAT8, TRIM11, ATP13A2, VKORC1L1, CPXM2, SREBF2, FASTK, RRBP1, SDC1, CRLF1, WFDC2, TMEM184B, PTPN1, HNRNPC, ASAP2, SLC48A1, PPP1R13L, EVPL, TIPARP, REEP6, EIF3K, ZYX, LYPLA1, C12orf57, PTP4A3, AMOTL2, BZW1, CD14, SLC50A1, DRC9, SLC37A4, ADCK5, WNT10A, VEGFB, MROH6, MYO1B, HOXD4, FKBP11, CD40, COX5A, SINHCAF, UBE2T, RNF181, DNLZ, HGS, CCR7, FBXO2, TSACC, VSIR, HOXB8, SAMD4B, WDR83OS, CTSS, MTFP1, GDF15, S100P, C11orf24, MTX2, STK3, SLC26A6, YWHAG, POLR2J, RNF19A, DNMT3A, CD151, ZFAND1, ATP6V1B1, TMEM190, RAB25, NDRG1, CALR, TMEM38A, ATP5F1D, MAP7D1, ACP5, DNAJB11, AFG3L2, KHDC4, ISYNA1, NDUFS8, BCAS4, CDR2L, STRA6, TUBA4A, RUSC1, ZNF675, ADPRS, CCDC74A, PFKP, NET1, TMEM184A, CYBC1, RER1, NDUFV1, EHD1, UBE2L6, PLTP, PTDSS2, FSTL1, BLVRB, ZBBX, CXCL17, NPLOC4, LSR, ASAP1, UBALD2, AGPAT2, ACOT7, SRP68, H2AX, ZDHHC18, DLD, NECTIN2, CDV3, TSHZ2, EFNA4, CRYAB, PCK1, FAM91A1, NTAQ1, SLC15A3, KAT6A, MGAT4B, MRPL37, TSLIG1, PYCR3, KLF4, NADK, ATP5PD, YTHDF2, RTN2, PEA15, LHX1, SLC25A32, HDAC11, TRAPPC2L, COLEC11, ZNF689, MAP1LC3B, LRRTM1, MAP4K1, FZD10, LDLR, HEG1, MEF2D, NRBP2, PHOSPHO2, NUAK2, LIME1, NUP62, SPON1, ELAPOR1, THY1, FBXO44, NDUFB7, CD320, ARPC4, PAEP, MRPS17, SCAP, TONSL, KLHDC4, SOX18, RPL11, CLEC11A, PLBD1, DDRGK1, CNOT12, FGFBP1, SELENBP1, HEBP1, GET4, FABP4, TMCO1, LRRC59, TET3, NMT1, SLC44A2, CX3CL1, PDAP1, FAM110A, KRT7, CHPF, DESI1, SUB1, HDLBP, CDK12, RECQL5, ZBTB4, WARS1, PSMD4, TSPAN17, BUB1B, YWHAQ, UBE2L3, SELENOM, KCNH2, SLC2A1, LNPK, ZMYND10, TIMM10, HSPA6, AQP3, PDHB, CDKN2D, LMAN2, GATA2, CHCHD10, ZNF7, PSMD2, MACROD1, ANAPC11, SPATA18, VPS28, NFKBIA, RPRD2, NOTUM, ETHE1, CCND2, OPLAH, RHPN2, NOP16, A1BG, RPSA, SEZ6L2, TP53RK, NDUFB4, LYNX1, LAMB2, EBNA1BP2, ZFTRAF1, GSTM1, DUSP23, MYOF, SPINT2, ASB6, PRDX5, EIF4B, POLR2I, PEG10, CLK2, MVD, MRPS15, RPS28, ITCH, AZIN1, TRIO, FGFR1, PRR14, CYB5A, YRDC, DEF8, METTL1, FOLR1, PPP1R42, RASSF1, TMEM176A, STK25, ECRG4, S100A11, PSMB4, UFD1, YPEL3, KIFC3, RHOV, TULP3, SHC1, CLCN7, ENC1, RFC4, TALDO1, DGCR2, ZNF511, IFI6, EIF4EBP1, NDUFA7, CPTP, TSPYL5, TACC3, GPRC5B, TNFAIP2, APH1A, LRATD2, SEH1L, RNF31, STX1A, ATPAF1, SLC52A2, BCL7C, PSMG2, CEP89, HOATZ, SURF6, ATP5MK, CCDC85C, BAHD1, KRT8, SIRT7, ZNF250, TPST1, PPOX, GCHFR, FADS2, ATF4, GRK2, RNASE1, CALML5, LY6D, SEMA3B, RBM42, ATP6V1F, DPP3, RBM22, CREBRF, MAGEF1, TNNT1, DDX41, TENT5B, SLC25A1, PPP1R14A, TPM4, SPEF1, MICOS13, VPS13D, WWTR1, RNASEH2C, TMEM41A, CSF1, NELL2, HEY1, PRPF31, SORBS2, TUBA1C, SERPINA1, TIMM44, DNM1L, DDX59, MGAT1, RPS6KB1, PABPC4, SMC4, MRPL11, GIPC1, WDR74, TOP1MT, FBRS, PHF13, E2F6, CBLL1, XTBD1, LSM4, LIF, TUFT1, DRC12, AP2S1, CHKA, TCF3, RPL29, CALHM2, UNC13D, SENP5, SSR3, PPP1R35, MZT2A, FAM174C, FXYD5, MT1M, SLC43A3, SAP25, PFKM, RAB24, PRXL2B, GRHL1, COPS5, AP2M1, CA2, BTG2, ISY1, TSPAN14, BRD3, GPS1, ABHD4, SF3B4, NAV2, USP32, ARL4C, ST6GAL1, SPTSSB, COMMD5, WDR54, FRG1, ADI1, ATG101, PDLIM7, PROM2, NFATC4, ZFAND2A, SYNGR3, WT1, ID1, SBNO2, CKB, SLPI, CLDN6, EXOC3, BRI3, H2AC25, NR2F2, TIMM50, TK1, TRIB3, XAF1, STX4, ALG3, COA3, ZNF595, SYMPK, NDUFS7, VPS51, MROH1, ANO9, CSNK2A1, STIP1, LRATD1, IQCN, NPC1, SRRT, PYCR1, SERINC3, SECTM1, PRKCSH, MESP1, TRIM59, MT2A, ATG9A, DAB2IP, UQCRH, CIMAP1B, ACER3, OST4, FUOM, FCGRT, COPZ1, BNIPL, EIF4E3, EHMT1, KLHL23, NMI, PER3, FASTKD4, DVL1, AP1M2, PHF23, CFL1, IFI30, FBLN2, SNRPE, ITPKC, HSP90B1, LSM10, LMCD1, GNL3, ABCF2, MUC1, CSKMT, ADISSP, CEACAM7, PRSS8, LMAN1, RNF6, PABPC1, SLC25A38, ABHD14B, LPCAT1, LITAF, GPAA1, PPP1CA, RBP4, RASD1, PUSL1, PREB, SSR2, TACSTD2, GADD45GIP1, SMCHD1, YWHAB, IGF2BP3, METTL5, MVB12A, PIGR, CKS2, RPS8, ARPP19, DNPEP, SNX8, RPS16, GNB1L, TRAF4, LIMK1, DYDC2, HECTD3, LIMK2, C1orf35, BRF1, RHOC, ACTG1, DPH7, CCM2, NR2C2AP, MRPL21, KIAA2013, FIBP, LAD1, YOD1, SRPRB, CTSA, DEGS2, SNX6, CFAP73, PMEPA1, ODAD1, SERPING1, SERPINA5, ALPL, BCAM, TBC1D17, CXCL1, ZNF217, CSNK1D, NEK6, PCGF3, HSF1, PAFAH1B3, TMEM147, ZNF706, ZDHHC12, MEX3A, KLHL12, MAVS, MRPL24, ASPNAT, NMD3, ADRM1, POLR2K, OASL, ICAM1, PFKL, RANBP1, ELL, ARPC1A, LTBP4, KRT6A, TRIB2, MAL, TAGLN2, C1orf54, RGS22, TMEM265, SERTAD1, ZFR2, PLEKHF2, ZNF707, MPG, SERPINA6, POP7, CEP170, TMSB10, NOP2, METTL2B, SEMA4A, PCK2, RPS2, SUGP2, VAV3, PPT1, GPRC5C, UBE2C, UFC1, ZDHHC24, AURKAIP1, SLC34A2, MT1F, SOX2, GALNT2, ZNF354A, ECHS1, MATN2, DCTPP1, CAMKK2, CYB5R1, RPL38, BAG3, IRF2BP2, ECE2, PIEZO1, HCST, PROM1, TECR, RECQL4, TMA7, TUBA4B, PHB2, ATRN, CNFN, CDKN2A, NDUFA6, CALM1, OSR2, SCGB3A1, TRAPPC6B, CEACAM5, ENO2, VDAC1, PLD3, CCDC40, TOB2, TNNI3, TGM2, ANP32B, LRRC47, SLC25A22, HDGF, UBQLN4, DNMT1, PPP4C, SRCAP, SPTBN1, HIGD1A, CHST12, IDI1, PPP6R1, EIF2B5, GPR162, P2RY6, PSMB7, PITX1, PDZK1IP1, MRPL51, DGCR6L, LTBP3, TRAPPC1, COXFA4L2, ELOVL1, TOMM5, AURKA, S100A7, SEC61B, ACADVL, GRINA, KIF5B, CXCL14, P4HB, PLAUR, USP36, SLC1A5, CDKN1B, RPL13, UBE2V2, SNRNP70, NHERF2, TUBA1B, HELZ2, FIS1, REXO1, S100A8, BAG1, OVOL1, CDC42SE1, TNPO3, NUCB1, INAVA, ESRP2, MUC5B, MRPS34, MEST, GRHL2, PRMT1, ABCC3, LZTS3, AUP1, PLPBP, RPS6KB2, PLEKHM2, BCS1L, ERLN, TXNDC17, TRIM29, MT1E, TNFRSF1B, PEDS1, ANP32E, RNF135, SYT7, SPMIP6, PGP, MLF2, CCDC59, FZD5, SETD1A, PRDX2, ATP5F1E, MEIS1, HERPUD1, TICAM1, DLX6, C1S, SLBP, LARP4B, HOXD3, HOXA5, CREB1, C3, WNT7B, VDAC3, ZFP36L2, DIPK1B, GLRX, SDHB, MIEF1, LRFN4, FRAS1, SH3BP2, MUC6, COL6A3, ARF1, CHMP4B, ZFPL1, PTH2R, GSTM3, SERPINA3, CEBPG, NDUFA13, SH3GL1, OBP2A, PPM1G, EGFL7, RGS14, FAAP20, MMS19, CDKN3, HCFC1R1, NAP1L4, SLC33A2, COX6C, DNAI1, MT1G, COX8A, GSTM4, S100A1, EIF3G, PSMA5, PAX2, DECR2, NRBP1, LPCAT3, RPS26, FBXO45, COLGALT1, MX2, SERBP1, TATDN1, CTSF, SNAPC4, RPN1, NFKBID, MRPL58, MBD4, FBXO21, GMEB2, PDGFB, PPP1R16A, CA12, CCDC51, MFN2, CYC1, ELOF1, PPDPF, TSNARE1, IFITM1, SLC25A33, ENO1, KLK10, PLEKHA4, SPSB1, TTYH1, GLI4, CST6, VGLL4, ECE1, MAD2L2, PLAGL2, PLEKHG4B, CRTAC1, SUV39H2, PRCC, SHARPIN, MCRIP2, FGD5, TFPI, PRKDC, TBCD, ZCCHC10, COA4, BMP7, AGO2, YBX1, MBD3, SIRT2, DBN1, IGHMBP2, SLC16A1, DHRS3, HILPDA, PLEKHG6, MYDGF, CNBP, DTX3L, UQCR10, IGF2BP2, AGRN, BCL9L, YARS1, SIRAL2, LYPD2, CTCFL, BAZ1B, RHBDF1, RNF24, KCTD11, DYRK1B, SLC5A6, CPSF1, PGAM2, MAPRE1, HOXB7, EMP1, FKBP1A, IGFBP5, CDK10, POLB, NUP210, ISG15, ASS1, BCL2L12, FUT8, GEM, TRIM25, SLC12A7, LMNA, MYO1C, CDC20, S100A9, MTA1, USB1, ELF3, CLDN9, IRF9, RGS10, ADAM15, SLMAP, TRABD, LRRC23, RAP1B, APRT, APOE, C20orf204, SLC29A2, HID1, NDUFA11, PGGHG, CNOT3, IRF3, FCER1G, DHCR7, MAP1LC3A, HIGD2A, NOL10, FOXK2, IDH2, CCDC57, CCDC85B, MUC16, RHEB, POR, COX16, ARG2, CAP1, SPON2, LRRC26, NELFB, FBXL15, JUN, BTBD6, DNAAF3, TRMT112, TSFM, RPL28, MED8, LAMA5, CHCHD2, ZDHHC20, PNRC2, MGP, GPR160, KDM6B, RTN3, DNTTIP1, GET3, CFAP276, USE1, SKIC3, MRRF, SLC25A23, HOOK2, H2AZ2, REX1BD, SPAG1, RRAD, MED19, E4F1, PIN1, ALDOA, CIAO2B, PSMA7, CDC42EP1, S100A10, PTMA, CCDC28B, ENTREP3, TMEM176B, FLAD1, COX6B1, CAPS, FTL, PRRX1, PMVK, SLC39A1, SUMO3, HOXB2, METRNL, C8orf76, DDX27, TEAD2, RXRA, MAP3K11, APOL1, PDIA4, VKORC1, ITGB1BP1, CAMTA1, LAMA3, OSCP1, ACTA2, ARRDC1, DDX56, RBIS, GPNMB, TIGAR, GATAD2A, GGCX, RMND5B, SLIT2, ZFP36, IRAK2, GPX1, CRIP2, RNASEH2A, PLIN2, MXD3, EEF1G, NDUFA3, EXT1, OGDH, GRB7, CYRIB, NXPH4, CAPG, SRXN1, RCN3, RPS21, DCXR, NME4, CANX, AK2, SETDB1, ITPA, NRP2, DAP3, SCGB1D4, RHOBTB3, CEP55, GARRE1, S100A14, DVL3, NUDT22, MYL6B, ZNF146, PHLDA3, LRPAP1, ASB1, ZNF623, RNASEH1, RARRES2, YY1, ZNF138, NELFCD, BST2, PSME1, RNH1, GLS, SLC35H1, ABCA3, ZNF117, SERTAD3, CCDC12, FTH1, BCL2L1, MRPL15, SPIRE1, TAPBPL, SIPA1, YIF1A, STAT1, QSER1, COA8, RPL8, FN3KRP, PRDX1, TNFRSF18, FRZB, CERS4, NFKBIB, UBE2E2, LTBR, DRC2, TEX30, ASRGL1, LEMD1, APOC1, ALAS1, AUTS2, CCDC124, RPL12, CFAP144, EPN1, RUNX3, MRPL52, FOSL1, CDK2AP2, COL18A1, CERCAM, EYA2, TMC4, NES, ROPN1L, RAD21, FAM234A, CHRAC1, YDJC, LY6K, ARPC1B, COL6A2, KXD1, PDIA3, RNF208, KPNA2, GTF2IRD1, RETREG2, ARL6IP1, UNC93B1, NAMPT, SSH3, TMC6, JUND, WNT7A, MFSD2A, DEPTOR, LDLRAD1, BBLN, PLEKHJ1, ILKAP, TINAGL1, ARL16, GNAI3, KPNA6, NDUFAF6, MTG1, TIMM13, SPCS1, FAM89B, EGR1, SALL1, ELK4, OGFOD3, FABP5, CLU, MED15, RPUSD3, SAPCD2, RNF114, SLC2A4RG, NOXA1, TMEM161A, TGM1, ITGB6, NFIB, HAGHL, GPT, RNF19B, KIF22, MAFG, NADSYN1, CLDN10, SMIM22, SURF4, PIP5K1A, YARS2, RPL39L, CNN2, CIMIP1, GTPBP3, PURB, NDUFS2, IRF7, SLC12A5, TTYH3, CDC25B, PRAME, HTRA1, EEF1D, EEF1A2, ULK1, RIIAD1, NSUN2, STX10, NHSL3, FUT2, LPIN2, ODAD4, C21orf58, TROAP, PPP1R1B, CDCA5, LAMTOR5, MTERF1, EMC9, HMCES, MCL1, YEATS2, SHMT2, MGLL, RIOK3, SRM, SFMBT1, TNFSF10, TXNIP, AHCTF1, PABPC1L, PPP1R15A, NOP58, PSMF1, LPIN1, CEACAM1, POLR2H, COMP, PRRG2, MBOAT7, FOXA1, OXLD1, NCCRP1, PARP14, DCAF13, UBE2I, CSE1L, ARID5B, MDK, NCSTN, BASP1, DCAF12, MIMS2, CRYBB2, IGSF8, CAB39, SCGB2A1, CDK4, VWA1, NDOR1, ZC3H3, GATAD2B, HSH2D, CFAP100, FUS, TMEM37, RARRES1, BRMS1, PARL, IAH1, S100A2, FAM20A, ST6GALNAC5, HOMER3, RBP1, SDHC, MFAP1, TFAP2C, ARHGEF2, SLC7A1, ISG20L2, SYT8, HMBS, ORAI2, KIF1A, KLHL24, EMC3, FAAP100, SLC75A1, LRP5, ATG12, TNFRSF12A, RPS6KA4, GIGYF2, B3GNT7, PNPLA2, ALKBH7, ARGLU1, ZNF703, RHOT2, SNRPF, NOTCH3, FOLR3, RBX1, SLC4A2, MARCKSL1, EDF1, ZNF771, TMEM79, ATP5F1C, AHNAK, TSPAN1, FDPS, NETO2, SCGB1D2, MYD88, SSB, NFKBIZ, GUK1, EPS8L2, NDUFA8, KLHL26, AHNAK2, LTC4S, RABAC1, ADGRG1, CTSD, ARL2, COL23A1, HM13, WDR24, SPATC1L, PRXL2A, PLEKHG2, ARC, CAPN15, TMEM134, HSPB1, KLK7, POLD4, CRIP1, SAP18, RBM28, ATN1, TSC22D4, EIF5, KLK11, TIMP2, CCDC78, OSER1, CIRBP, WDR45B, RPS14, PLXND1, PCIF1, PRKCD, BRD4, TPD52, SBF1, ATP6V1H, KLK8, NUBP2, SPOCK2, PACSIN3, SCRIB, CAPN1, RFXANK, CHMP1A, TRAF2, TEKT2, MYO10, ZCCHC17, POLR2J3, PHYHD1

Column: can-21-3819_table_s2_suppst2.xlsx-LINE1-Supplemental_Table_S2_Correlations_between_gene_expression_and_DNA_methylation_of_LINE1_and_satellites
Caption: Click here for additional data file
Genes (132): PSMD2, CDKN2B, MT1X, CRTAC1, MYO10, PHPT1, MSX1, TARS1, KRT8, CCT6A, COL1A2, DDIT3, HDGF, MARCKSL1, YBX1, MT1E, PI3, LDLR, AGR2, NAA10, KRT7, PPA1, ATP1B3, PTPN1, AGR3, AMOTL2, ZMAT1, IFI27, RARRES1, PEA15, ARPC1B, RPS14, ARGLU1, NAPRT, GPRC5A, BRI3, IFI44, ISG15, HMGA1, IFI6, SERP1, ACP1, STAT1, BTF3, HSPD1, GBP1, FABP5, SNRPA1, SLC7A2, HMGCS1, RPL26, PRDX1, UGT2B7, ATP5MF, OBP2A, HSPE1, H2BC12, TRIB1, MAP3K13, IGFBP2, CD74, RASSF7, TRMT10C, SUB1, TPM2, CD24, C8orf33, MT1H, MT1F, CD55, PFDN2, RPL34, KDELR2, TIMM8B, RHEX, RPS27L, FKBP4, MT2A, SYNE1, CCT5, METTL26, COX17, ITM2B, BAG3, MRPS21, WARS1, H2BC5, CLDN3, H2BC21, PDCD10, WDR45B, MX1, MT1G, CMTM6, RPL3, RPS23, SCGB3A1, SUDS3, PDAP1, PARP14, TACC1, FN1, RND3, TNFRSF12A, IL32, EIF3L, IDH2, KLHL24, ATP5ME, ITGB1, PEG10, RPL7A, EIF2S2, PARP9, CSF3, PTMS, JUNB, FAM50A, TPT1, IFIT1, COL1A1, VMA21, S100A4, BCAP31, LAMA5, SELENOM, PDIA6, H2AC8, HPGD, SKIL, SEC61G, MDK

Column: can-21-3819_table_s2_suppst2.xlsx-Satellites-Gene
Caption: Click here for additional data file
Genes (149): GBP1, FABP5, LDHB, PEG10, IFIT1, WARS1, TPM2, MAP3K13, RPS15, RPS27L, FXYD5, TPT1, SCD, KRT19, PKM, GSTT1, CRTAC1, SELENOM, METTL26, HPGD, NICOL1, S100A6, PFDN5, BST2, SERPINA1, EIF2S2, RASSF7, RPL7A, ITGB1, CDKN1A, OBP2A, PI3, STAT1, MX1, AP2M1, IGFBP2, SF3B6, KLK8, MDK, ID1, PHPT1, RPL34, PPP1R14B, CD55, SLC39A4, UGT2B7, CD47, TMSB10, PTN, FAM107A, S100A4, RPS23, SERP1, H2AC8, COX17, DUSP1, PPDPF, RPL26, EEF1A1, RPL9, ISG15, NDUFB1, SACK1H, MT1F, LY6E, RARRES1, RPS13, FAM3C, SERF2, MT1G, CMTM6, PFDN2, TMBIM4, IFI27, MT2A, KRT8, AGR3, MSX1, CDR2L, IRX3, IGFBP7, USP53, CD24, PTMS, HDGF, CDKN2A, EIF3L, JUNB, SEC61G, LDLR, GNG5, PEA15, ATP5ME, LAMA5, RPS3A, RPS12, COX7B, PLEC, FOLR3, SH3BGRL3, ZMAT1, RPS14, LMO4, MT1X, MRPL51, YBX1, MT1H, MT1E, H2BC5, RPL36, CALB1, LYNX1, MRPS21, KRT6A, LAGE3, UQCC2, TIMM8B, NAPRT, SLC7A2, ATP1B3, BTF3, PRDX1, HSPA6, SERPINH1, TOMM5, C8orf33, UBE2L6, TMEM165, MARCKSL1, DDIT3, IFI44, RPL12, ITM2B, CDK2AP1, RPL11, GRINA, CD74, CIRBP, GNAS, CDKN2B, PDCD10, S100A8, RND3, RPL3, EEF2, FN1, IFI6, ACP1, S100A2
